Paper: PMC4732525
Source: Rummagene, which extracts columns of genes from supplementary tables. Genes are given as human symbols even where the study used another organism, and not in the table's order.

Column: v1.xml-Table_1-Antigen
Genes (6): CD19 CD22 CD70 ROR1 TNFRSF17 TNFRSF8
